Paper: PMC7260222
Source: Rummagene, which extracts columns of genes from supplementary tables. Genes are given as human symbols even where the study used another organism, and not in the table's order.

Column: 41467_2020_16504_MOESM3_ESM.xlsx-Figure_1c-Gene_Name; 41467_2020_16504_MOESM3_ESM.xlsx-Figure_1d-Gene_Name
Genes (61): ACO1, ELAVL1, ENO1, EWSR1, FUS, GAPDH, HNRNPA0, HNRNPA1, HNRNPA1L2, HNRNPA2B1, HNRNPA3, HNRNPAB, HNRNPC, HNRNPD, HNRNPDL, HNRNPF, HNRNPH1, HNRNPH2, HNRNPH3, HNRNPK, HNRNPL, HNRNPM, HNRNPR, HNRNPU, HNRNPUL1, HNRNPUL2, IGF2BP2, IGF2BP3, LARP1, LARP4, LARP4B, LARP6, LARP7, MSI2, NOB1, PCBP1, PCBP2, PNO1, PTBP1, QKI, RALY, RBM10, RBM12, RBM14, RBM25, RBM26, RBM27, RBM28, RBM3, RBM33, RBM34, RBM39, RBM4, RBM42, RBM45, RBM5, RBM8A, RBMS1, RBMX, RBPMS, SYNCRIP

Column: 41467_2020_16504_MOESM3_ESM.xlsx-Figure_2b-Gene_Symbol; 41467_2020_16504_MOESM3_ESM.xlsx-Figure_2c-Gene_Symbol; 41467_2020_16504_MOESM3_ESM.xlsx-Figure_2d-Gene_Symbol
Genes (1650): AAMDC, AAMP, AARS1, ABCE1, ABCF1, ABCF2, ABCF3, ABI1, ACADVL, ACBD3, ACIN1, ACLY, ACO1, ACP1, ACSL4, ACTB, ACTC1, ACTL6A, ACTN1, ACTN4, ACTR1A, ACTR2, ACTR3, ACY1, ADAM9, ADD1, ADD3, ADH5, ADNP, ADRM1, AGFG1, AHCY, AHNAK, AHNAK2, AHSA1, AIMP1, AIP, AK1, AK2, AKAP11, AKAP12, AKAP8L, AKR1A1, AKR1B1, ALDH18A1, ALDH1A3, ALDH9A1, ALDOA, ALDOC, ALYREF, ANKFY1, ANKLE2, ANKMY2, ANKRD17, ANLN, ANP32A, ANP32B, ANP32E, ANXA1, ANXA11, ANXA2, ANXA4, ANXA5, ANXA6, ANXA7, AP1G1, AP1M1, AP2A1, AP2A2, AP2B1, AP2M1, AP2S1, AP3B1, AP3S1, APEH, API5, APP, APRT, ARCN1, ARF3, ARF4, ARF5, ARFGAP1, ARFGAP2, ARFGAP3, ARFIP1, ARFIP2, ARGLU1, ARHGAP1, ARHGAP17, ARHGDIA, ARHGEF6, ARHGEF7, ARL1, ARL3, ARL6IP4, ARL6IP5, ARPC1A, ARPC1B, ARPC2, ARPC3, ARPC4, ARPC5, ARPP19, ASNS, ASPH, ATF1, ATG3, ATIC, ATOX1, ATP1A1, ATP1B3, ATP2A2, ATP5F1A, ATP5F1B, ATP5F1D, ATP6V1A, ATP6V1B2, ATP6V1C1, ATP6V1D, ATP6V1E1, ATP6V1F, ATP6V1G1, ATP6V1H, ATRX, ATXN10, ATXN2L, BABAM1, BAG2, BAG3, BAG6, BAIAP2, BANF1, BASP1, BAX, BCAP31, BCAT1, BCL10, BCLAF1, BICD2, BID, BIN1, BLVRA, BLVRB, BMS1, BNIP3, BOD1L1, BRAP, BRD2, BRD4, BRK1, BSG, BTF3, BUB3, BUD31, BYSL, BZW1, BZW2, C11orf58, C14orf119, C9orf78, CA12, CA9, CAB39, CACYBP, CADM1, CALCOCO1, CALCOCO2, CALD1, CALR, CALU, CAMK2D, CAND1, CANX, CAP1, CAPG, CAPN1, CAPN2, CAPNS1, CAPRIN1, CAPS, CAPZA1, CAPZB, CARS1, CASC3, CASP3, CAST, CAT, CAV1, CBFB, CBX5, CC2D1A, CC2D1B, CCAR1, CCDC124, CCDC50, CCDC6, CCDC86, CCND1, CCNDBP1, CCS, CCT2, CCT3, CCT4, CCT5, CCT6A, CCT7, CCT8, CD109, CD151, CD2AP, CD2BP2, CD44, CD59, CD63, CD82, CD99, CDC37, CDC40, CDC42, CDC42BPB, CDC5L, CDC73, CDH13, CDK1, CDK5RAP3, CDKN1A, CDKN1B, CDV3, CEP250, CETN2, CFDP1, CFL1, CFL2, CGGBP1, CHCHD2, CHCHD3, CHCHD5, CHD4, CHMP1A, CHMP1B, CHMP2A, CHMP2B, CHMP4A, CHMP4B, CHMP5, CHTOP, CIAO2B, CIAPIN1, CIRBP, CIT, CKAP2, CKAP4, CKAP5, CLASP1, CLIC1, CLIC4, CLINT1, CLIP1, CLIP2, CLMP, CLNS1A, CLTA, CLTC, CMPK1, CNBP, CNN2, CNN3, CNOT12, CNP, CNPY2, COIL, COL1A1, COL1A2, COL5A1, COL6A1, COL6A2, COL6A3, COMT, COPA, COPB1, COPB2, COPE, COPG1, COPRS, COPS4, COPZ1, CORO1B, CORO1C, COTL1, COX4I1, COX6B1, CPA4, CPNE1, CPNE3, CPOX, CPSF6, CPSF7, CRABP2, CRBN, CRIP2, CRK, CRKL, CRTAP, CRYBG3, CRYZ, CS, CSDE1, CSE1L, CSPG4, CSRP1, CSRP2, CSTB, CSTF1, CSTF2T, CTBP2, CTDP1, CTNNA1, CTNNB1, CTNNBL1, CTSA, CTSB, CTSD, CTTN, CUL1, CUL2, CUL3, CUL4A, CUX1, CYB5R3, CYCS, CYFIP1, CZIB, DAB2, DAG1, DAPK3, DARS1, DAZAP1, DBI, DBN1, DCBLD2, DCLK1, DCTN1, DCTN2, DCTN4, DDA1, DDB1, DDOST, DDX1, DDX17, DDX19B, DDX21, DDX24, DDX27, DDX39B, DDX3X, DDX41, DDX42, DDX46, DDX5, DDX54, DDX6, DEK, DENR, DFFA, DHX15, DHX9, DIAPH1, DIDO1, DLG1, DLGAP5, DNAJA1, DNAJA2, DNAJB1, DNAJB11, DNAJB2, DNAJB6, DNAJC7, DNAJC8, DNAJC9, DNASE2, DNM1L, DNM2, DNPEP, DNTTIP2, DPF2, DPP3, DPYSL2, DPYSL3, DPYSL4, DR1, DRG1, DSG2, DST, DSTN, DTNA, DUSP3, DUT, DVL2, DYNC1H1, DYNC1I2, DYNC1LI1, DYNC1LI2, DYNLL1, DYNLRB1, DYNLT3, EBNA1BP2, ECE1, ECH1, ECHDC1, ECHS1, EDF1, EDIL3, EEA1, EEF1A1, EEF1B2, EEF1G, EEF2, EFHD2, EFTUD2, EGFR, EGLN1, EHBP1L1, EHD1, EHD2, EIF1AD, EIF1B, EIF2A, EIF2B1, EIF2B4, EIF2S1, EIF2S2, EIF2S3, EIF3A, EIF3B, EIF3CL, EIF3D, EIF3E, EIF3F, EIF3G, EIF3H, EIF3I, EIF3K, EIF3L, EIF3M, EIF4A1, EIF4A2, EIF4A3, EIF4B, EIF4E, EIF4EBP1, EIF4G1, EIF4G2, EIF4G3, EIF4H, EIF5, EIF5A, EIF5B, EIF6, ELAVL1, ELF1, EMC4, EMD, EML1, ENAH, ENO1, ENO2, EPB41L2, EPN1, EPRS1, EPS15, EPS15L1, EPS8, ERC1, ERH, ERP29, ERP44, ERRFI1, ESD, ESYT1, ESYT2, ETF1, ETFB, EXOC1, EXOC4, EXOSC10, EZR, F3, FABP5, FAH, FAM114A1, FAM162A, FAM32A, FAM50A, FAM91A1, FARSA, FARSB, FASN, FAT1, FBL, FBN1, FBXO28, FDFT1, FEN1, FERMT2, FHL2, FHOD1, FILIP1L, FKBP10, FKBP1A, FKBP2, FKBP3, FKBP4, FKBP8, FLII, FLNA, FLNB, FLNC, FMNL2, FN1, FNDC3B, FOSL2, FOXO3, FSCN1, FSTL1, FTH1, FUBP1, FUBP3, FUS, FXR1, G3BP1, G3BP2, G6PD, GABARAP, GALE, GALK1, GANAB, GAP43, GAPDH, GATAD2A, GBA1, GBE1, GBF1, GCC2, GDI1, GDI2, GEM, GFPT1, GFPT2, GGH, GIGYF2, GIPC1, GIT2, GJA1, GLB1, GLG1, GLRX, GLRX3, GLS, GLTP, GLUD1, GM2A, GMFB, GMPPA, GMPS, GNAI2, GNAS, GNB1, GNB2, GNS, GOLGA2, GOLGA3, GOLGA4, GOLGB1, GOLM1, GOLPH3, GOPC, GORASP2, GPD1L, GPI, GPS1, GRB10, GRB2, GRN, GRPEL1, GRSF1, GSK3B, GSN, GSPT1, GSS, GSTM1, GSTO1, GSTP1, GTF2E1, GTF2F1, GTF2F2, GTF2I, GYS1, H1-3, H2AX, H2AZ1, H2BC11, H2BC18, HADHA, HARS1, HAUS1, HBS1L, HCFC1, HDAC1, HDGF, HDLBP, HEBP1, HEBP2, HECTD3, HERC4, HEXB, HEXIM1, HGS, HINT1, HK1, HK2, HLTF, HM13, HMGA1, HMGA2, HMGB1, HMGB2, HMGB3, HMGCS1, HMGN1, HMGN2, HMOX1, HNRNPA0, HNRNPA1, HNRNPA2B1, HNRNPA3, HNRNPAB, HNRNPC, HNRNPD, HNRNPF, HNRNPH1, HNRNPH2, HNRNPH3, HNRNPK, HNRNPL, HNRNPM, HNRNPR, HNRNPU, HNRNPUL1, HNRNPUL2, HOMER3, HOOK3, HP1BP3, HPCAL1, HPRT1, HS1BP3, HSBP1, HSD17B4, HSP90AA1, HSP90AB1, HSP90B1, HSPA4, HSPA5, HSPA8, HSPA9, HSPB1, HSPBP1, HSPD1, HSPE1, HSPH1, HTRA1, HUWE1, HYOU1, IARS1, IDH1, IDI1, IFI16, IFT25, IGBP1, IGF2BP2, IGF2BP3, IGF2R, IGFBP3, IK, IKBKG, IL1B, ILF3, ILK, IMMT, IMPDH2, INF2, IPO5, IPO7, IPO9, IQGAP1, IRF2BP2, IRF2BPL, IRF9, IST1, ITGA3, ITGA5, ITGB1, ITPR1, ITPRID2, JAK1, JMJD1C, JUN, JUND, KANK2, KARS1, KDM3A, KDM4A, KDM5C, KHDRBS1, KHSRP, KIAA1143, KIAA1217, KIF1B, KIF3A, KIF5B, KIF5C, KIF7, KIN, KLC1, KLC2, KPNA1, KPNA2, KPNA3, KPNA4, KPNA6, KPNB1, KTN1, KYNU, L3HYPDH, LAMB1, LAMB2, LAMC1, LAMP1, LAMTOR5, LANCL2, LAP3, LARP1, LARP4, LASP1, LDHA, LDHB, LDLR, LGALS1, LGALS3, LGALS3BP, LIMA1, LIMD1, LIMS1, LIN7C, LMNA, LMNB1, LMNB2, LOX, LOXL2, LOXL3, LPP, LRP1, LRPAP1, LRPPRC, LRRC17, LRRC59, LRRFIP1, LRRFIP2, LSM7, LUC7L3, LUZP1, LYPLA1, LZTFL1, MACF1, MAGEA1, MAGED1, MAGED2, MANF, MAP1A, MAP1B, MAP1LC3B2, MAP2K1, MAP2K4, MAP4, MAP4K4, MAP7D1, MAPK1, MAPRE1, MAPRE2, MARCKS, MAT2A, MAT2B, MATR3, MBNL1, MBOAT7, MCC, MCM2, MCM3, MCM4, MCM5, MCM6, MCM7, MDH1, MDH2, MED15, METAP1, METAP2, MFAP1, MIER1, MIF, MKLN1, MLF2, MLPH, MME, MMP14, MMP2, MOB4, MOXD1, MPG, MPHOSPH10, MPI, MPRIP, MRFAP1, MSH2, MSN, MT2A, MTHFD1, MTR, MTREX, MVP, MYG1, MYH9, MYL6, MYLK, MYO18A, MYO1B, MYO1C, MYO1E, MYOF, MZT2A, NAA10, NAA50, NACA, NAGK, NAMPT, NANS, NAP1L1, NAP1L4, NAPA, NARS1, NASP, NAT10, NAV1, NCAM1, NCBP1, NCBP2, NCDN, NCK1, NCKAP1, NCOR1, NDRG1, NDRG3, NDUFA8, NDUFB10, NDUFS6, NEDD4, NEDD8, NES, NFIC, NFKB1, NHERF1, NHP2, NIBAN1, NIBAN2, NMD3, NME1, NME7, NMT1, NOAZFP, NOL3, NOL7, NOLC1, NOMO1, NONO, NOSIP, NOTCH2, NPC2, NPEPPS, NPM1, NPTN, NQO1, NRBF2, NRBP1, NRP1, NRP2, NSF, NSFL1C, NSRP1, NT5DC1, NT5E, NUCB1, NUCB2, NUCKS1, NUCLEOLIN, NUDC, NUDCD3, NUDT2, NUDT21, NUFIP2, NUMA1, NUMB, NUP153, NUP214, NUP35, NUP93, NUP98, OAT, OCIAD1, OGA, OGFR, OGT, OLA1, OPA1, OPTN, OS9, OSBP, OTUB1, OXSR1, P4HA1, P4HA2, P4HB, PA2G4, PABPC1, PABPC4, PACS1, PACSIN2, PAF1, PAFAH1B1, PAFAH1B3, PAICS, PAIP2, PAK2, PALLD, PAPOLA, PAPSS1, PAPSS2, PARK7, PARP1, PARP4, PARVA, PBXIP1, PCBP1, PCBP2, PCM1, PCMT1, PCNA, PCNP, PDAP1, PDCD4, PDCD5, PDCD6IP, PDCL3, PDIA3, PDIA4, PDIA6, PDLIM1, PDLIM2, PDLIM5, PDLIM7, PDXK, PEA15, PEBP1, PEF1, PEG10, PELO, PEPD, PFAS, PFDN2, PFDN4, PFKFB4, PFKL, PFKP, PFN1, PFN2, PGAM5, PGD, PGK1, PGK2, PGLS, PGM1, PGM3, PHB1, PHB2, PHC2, PHF5A, PHF6, PHGDH, PHLDB2, PHPT1, PICALM, PIN4, PITPNB, PJA2, PKM, PLAA, PLAU, PLAUR, PLBD2, PLCB3, PLCG1, PLD3, PLEC, PLEKHA2, PLIN3, PLOD1, PLOD2, PLOD3, PLRG1, PLS3, PLXNB2, PML, PNMA1, POLD2, POLE3, POLR1C, POLR2A, POLR2B, POLR2E, POLR2I, PPFIBP1, PPIA, PPIB, PPIC, PPID, PPIH, PPIL2, PPM1A, PPME1, PPP1CA, PPP1CB, PPP1R12A, PPP1R14B, PPP1R18, PPP1R7, PPP2CA, PPP2CB, PPP2R1A, PPP2R2A, PPP2R5D, PPP3CA, PPP4R1, PPP4R2, PPP5C, PQBP1, PRDX1, PRDX2, PRDX3, PRDX4, PRDX5, PRDX6, PREP, PRKACA, PRKAR1A, PRKAR2A, PRKCA, PRKCSH, PRKDC, PRMT1, PRNP, PRPF31, PRPF40A, PRPF6, PRPF8, PRPS2, PRRC1, PRRC2A, PRRC2B, PRRC2C, PSAP, PSAT1, PSD3, PSIP1, PSMA1, PSMA3, PSMA4, PSMA5, PSMA6, PSMA7, PSMB1, PSMB2, PSMB4, PSMB5, PSMB6, PSMB7, PSMC1, PSMC2, PSMC3, PSMC4, PSMC5, PSMC6, PSMD1, PSMD11, PSMD12, PSMD13, PSMD2, PSMD3, PSMD4, PSMD6, PSMD8, PSMD9, PSME1, PSME2, PSME3, PSME3IP1, PTBP1, PTGES3, PTGR1, PTMA, PTMS, PTOV1, PTPN11, PTPN12, PTX3, PUF60, PUM1, PXN, PYGB, QNG1, QRICH1, RAB10, RAB11B, RAB14, RAB18, RAB1A, RAB1B, RAB2A, RAB32, RAB3GAP1, RAB5A, RAB5C, RAB7A, RAD21, RAD23A, RAD23B, RAD50, RAI14, RALA, RALY, RAN, RANBP1, RANBP2, RANGAP1, RAP1B, RAP1GDS1, RAP2B, RAPH1, RARS1, RASA1, RASSF8, RAVER1, RBBP4, RBBP7, RBM22, RBM25, RBM3, RBM39, RBM4, RBMS1, RBMX, RBPMS, RCN1, RCN2, RDX, RECQL, REEP5, RELA, RFC4, RFC5, RHEB, RHOA, RHOG, RIC8A, RILPL1, RNF181, RNH1, RNMT, RO60, ROCK2, RPA1, RPL10, RPL10A, RPL11, RPL12, RPL13, RPL13A, RPL14, RPL15, RPL18, RPL18A, RPL19, RPL21, RPL22, RPL22L1, RPL23, RPL23A, RPL24, RPL26, RPL27, RPL27A, RPL28, RPL3, RPL30, RPL32, RPL34, RPL35A, RPL36, RPL36A, RPL37, RPL38, RPL4, RPL5, RPL6, RPL7, RPL7A, RPL8, RPL9, RPLP0, RPLP2, RPN1, RPN2, RPS10, RPS11, RPS12, RPS13, RPS14, RPS15A, RPS16, RPS18, RPS19, RPS2, RPS20, RPS21, RPS23, RPS24, RPS25, RPS27, RPS27A, RPS28, RPS3, RPS3A, RPS4X, RPS5, RPS6, RPS6KA3, RPS7, RPS8, RPS9, RPSA, RRAGC, RRAS, RRAS2, RRBP1, RRM1, RRM2, RRM2B, RRP9, RRS1, RSL1D1, RSRC2, RSU1, RTF2, RTN4, RUFY1, RUVBL1, RUVBL2, RWDD1, S100A10, S100A11, S100A13, S100A16, S100A6, SAE1, SAFB, SAFB2, SAP18, SAP30BP, SAR1A, SARNP, SART1, SART3, SASH1, SBDS, SCAF11, SCARB2, SCD, SCP2, SCRN1, SCRN3, SDC4, SDF4, SEC13, SEC16A, SEC22B, SEC23A, SEC24C, SEC24D, SEC31A, SEC61A1, SEC61B, SEMA4B, SEMA7A, SEPTIN11, SEPTIN7, SEPTIN9, SERBP1, SERF2, SERINC3, SERPINB1, SERPINB2, SERPINB4, SERPINB6, SERPINB8, SERPINE1, SERPINE2, SERPINH1, SET, SETD3, SETD7, SF1, SF3A1, SF3A2, SF3A3, SF3B1, SF3B2, SF3B3, SFPQ, SGTA, SH3BGRL, SH3BGRL3, SH3GL1, SH3GLB1, SH3KBP1, SHB, SKP1, SLAIN2, SLC16A1, SLC16A3, SLC1A5, SLC25A3, SLC25A5, SLC2A1, SLC2A3, SLC38A2, SLC39A14, SLC3A2, SLC4A2, SLK, SMAD3, SMAD4, SMARCA1, SMARCA4, SMARCC2, SMC1A, SMC2, SMC3, SMC4, SMNDC1, SMS, SMTN, SMU1, SNAP29, SND1, SNRNP200, SNRNP70, SNRPA, SNRPA1, SNRPB, SNRPC, SNRPD2, SNRPD3, SNRPE, SNW1, SNX1, SNX12, SNX2, SNX3, SNX6, SNX9, SOD1, SOD2, SON, SORD, SPAG7, SPAG9, SPARC, SPIN1, SPTAN1, SPTBN1, SPTLC2, SQSTM1, SRA1, SRI, SRM, SRP14, SRP54, SRP68, SRP72, SRRM1, SRRM2, SRRT, SRSF1, SRSF3, SRSF5, SRSF7, SRSF9, SSB, SSRP1, SSU72, ST13, STAG2, STAM2, STAT1, STAU1, STC1, STEAP3, STIP1, STK10, STK24, STMN1, STOM, STRAP, STRN, STT3A, STUB1, STX7, STXBP1, SUB1, SUCLG2, SUGT1, SUMF2, SUMO2, SUPT5H, SUPT6H, SWAP70, SYAP1, SYNCRIP, SYNPO, TACC1, TAF7, TAGLN2, TALDO1, TARDBP, TARS1, TBC1D10B, TBC1D23, TBC1D5, TBC1D9B, TBCA, TBCB, TBCC, TBL1XR1, TCEA1, TCEAL3, TCEAL4, TCF12, TCOF1, TCP1, TERF2IP, TFG, TFRC, TGFB1I1, TGFBI, TGOLN2, THOP1, THRAP3, THUMPD1, TIAL1, TIMM13, TIMM8B, TIMP1, TJP1, TJP2, TK1, TKT, TLN1, TMED10, TMED9, TMF1, TMOD3, TMSB10, TMSB4X, TMX1, TNC, TNPO1, TNPO3, TNS1, TOMM34, TOP2A, TP53BP1, TPD52L2, TPI1, TPM1, TPM3, TPM4, TPP1, TPR, TPT1, TPX2, TRADD, TRAFD1, TRAPPC3, TRAPPC5, TRIAP1, TRIM28, TRIM44, TRIM5, TRIM56, TRIML2, TRIO, TRIP10, TRIP11, TRIP12, TRIP6, TRMT112, TSC22D1, TSG101, TSNAX, TSPAN13, TSPAN14, TSPYL1, TSR2, TSSC4, TUBA1A, TUBA1C, TUBA4A, TUBB, TUBB4B, TUBB6, TUFM, TWF1, TWF2, TXLNA, TXN, TXNDC17, TXNDC5, TXNL1, TXNRD1, TYMS, U2AF2, UAP1, UBA1, UBA2, UBA6, UBAP2, UBAP2L, UBE2E1, UBE2L3, UBE2L6, UBE2M, UBE2N, UBE2O, UBE2V2, UBL5, UBR5, UBTF, UBXN1, UBXN4, UBXN6, UCHL1, UFL1, UGDH, UGGT1, UGP2, UHRF1, UNC45A, UPF1, UQCRC1, UQCRH, USO1, USP14, USP47, USP5, USP7, UTP14A, VAMP3, VAMP5, VASP, VAT1, VAT1L, VBP1, VCAN, VCL, VCP, VDAC1, VDAC2, VEGFA, VIM, VPS13C, VPS26A, VPS28, VPS29, VPS35, VPS4B, VTI1B, WARS1, WBP11, WBP2, WDR1, WDR43, WDR6, WNK1, WWP2, XIAP, XPNPEP1, XPO1, XRCC1, XRCC4, XRCC5, XRCC6, YAP1, YARS1, YBX1, YES1, YKT6, YTHDF3, YWHAB, YWHAE, YWHAG, YWHAH, YWHAQ, YWHAZ, YY1, ZBTB33, ZC3H11A, ZC3H14, ZC3H15, ZC3H4, ZC3HAV1, ZCCHC8, ZDHHC5, ZFAND6, ZFR, ZMAT2, ZNF428, ZNF503, ZNF593, ZNF622, ZNF638, ZRANB2, ZYX

Column: 41467_2020_16504_MOESM3_ESM.xlsx-Figure_4a-Gene
Genes (252): AAMDC, ACADVL, ADD1, ADD3, ADH5, AHNAK, AHNAK2, AK1, ALDH9A1, ALDOA, ALDOC, ANXA2, ANXA4, ANXA6, APEH, APRT, ARHGAP17, ARHGEF6, ARL3, ARL6IP5, BAIAP2, BANF1, BLVRB, BRD4, BUD31, CALD1, CAMK2D, CAPG, CAPN1, CAPNS1, CAPS, CAST, CAT, CBFB, CCNDBP1, CCS, CD109, CD63, CDK5RAP3, CDKN1B, CETN2, CHCHD5, CHMP2A, CHTOP, CLMP, COL1A1, COL1A2, COL5A1, COL6A1, COL6A2, COL6A3, COTL1, CPNE1, CPOX, CRABP2, CRIP2, CRTAP, CTNNB1, CTSA, CTSB, CTSD, CZIB, DAG1, DBI, DCBLD2, DCLK1, DNAJB1, DNASE2, DNM2, DPYSL3, DSTN, DYNC1I2, ECH1, EDF1, EHD2, EIF1B, ENAH, ENO1, ESD, ESYT1, ETFB, FAH, FAM114A1, FAM162A, FASN, FDFT1, FHL2, FKBP10, FKBP8, FLII, FOXO3, G6PD, GALK1, GAP43, GAPDH, GBA1, GIPC1, GM2A, GMFB, GNS, GOLM1, GPD1L, GPI, GRB10, GRN, GSN, GSTM1, GSTP1, HEBP2, HNRNPA3, HPCAL1, HSBP1, HSP90AA1, HSPB1, HSPE1, HTRA1, IDH1, IFT25, ILK, ITGA3, KIF7, LAMB1, LAMC1, LAP3, LGALS1, LGALS3, LGALS3BP, LMNA, LOXL2, LRRC17, MAGED1, MAPRE2, MCM4, MIF, MLF2, MLPH, MMP14, MPI, MTHFD1, MVP, MYLK, MYOF, NAGK, NDRG3, NDUFB10, NEDD8, NHERF1, NOAZFP, NOL3, NPC2, NQO1, NT5DC1, NUCKS1, NUDT2, P4HA2, PACS1, PAFAH1B3, PALLD, PARP4, PBXIP1, PCBP1, PCM1, PEBP1, PEG10, PEPD, PFN2, PGK1, PGLS, PHLDB2, PHPT1, PLAU, PLBD2, PLD3, PLOD1, PLXNB2, PML, POLD2, PPFIBP1, PPP1R12A, PPP1R14B, PRDX2, PRDX5, PRKCA, PRPS2, PRRC2A, PSAP, PSD3, PTMS, PYGB, RAB1B, RCN2, RFC4, RILPL1, RNH1, RPL14, RRM2B, S100A10, S100A13, S100A6, SCD, SCP2, SCRN1, SDF4, SERPINB1, SERPINH1, SH3BGRL, SH3KBP1, SLC2A1, SLC4A2, SMARCC2, SPARC, SPTLC2, SRSF5, SSU72, STOM, STUB1, SUMO2, TBC1D5, TBC1D9B, TBCB, TCEAL4, TGFBI, TIMM13, TIMM8B, TKT, TMSB10, TMSB4X, TPM1, TPM4, TPP1, TRADD, TRAFD1, TSC22D1, TSPAN13, TUBA1A, TUBA4A, TXNDC17, UBA2, UBE2L6, UBL5, UGDH, USP14, VAT1, VCAN, VCL, VPS28, WWP2, XIAP, YWHAQ, ZC3H4, ZC3HAV1, ZNF593

Column: 41467_2020_16504_MOESM3_ESM.xlsx-Figure_4a-Gene_1
Genes (279): AARS1, ABCF1, ACTN1, ADAM9, ADD3, ADNP, AGFG1, AHNAK, AHNAK2, AK2, AKAP12, AKR1B1, ALDH1A3, ALDOC, ANKMY2, ANLN, ANP32B, AP2A2, ARGLU1, ARPC1A, ASNS, ASPH, ATP2A2, ATP6V1C1, ATRX, BABAM1, BCAT1, BLVRB, BNIP3, BSG, BZW1, CA12, CA9, CADM1, CAP1, CAPS, CASC3, CC2D1B, CCDC50, CD44, CD82, CD99, CDC40, CDH13, CDK1, CHCHD2, CHMP1A, CHMP1B, CIAO2B, CKAP5, CNN2, CNOT12, COPB1, CPA4, CRABP2, CRIP2, CRYBG3, CSPG4, DAZAP1, DCTN2, DCTN4, DDOST, DDX41, DLGAP5, DNPEP, DPYSL4, DSG2, DTNA, DUSP3, EHBP1L1, EHD1, EIF4H, EIF5, EIF6, ENO2, ERRFI1, ESYT1, ESYT2, EZR, F3, FAM162A, FARSB, FBL, FBXO28, FERMT2, FKBP10, FLII, FLNC, FOSL2, FSTL1, GAP43, GAPDH, GBE1, GDI1, GFPT1, GIGYF2, GM2A, GNAI2, GNB2, GOLGA3, GOLGB1, GSTM1, GYS1, HCFC1, HDAC1, HEXIM1, HK2, HMGA2, HMGB2, HMGN1, HNRNPA2B1, HNRNPH3, HSPA5, IGFBP3, IKBKG, IL1B, IPO5, IQGAP1, IRF9, ITGA5, ITGB1, ITPRID2, JUN, JUND, KDM5C, KIF1B, KPNA6, KPNB1, LANCL2, LDLR, LGALS3, LIMD1, LIMS1, LOX, LOXL3, LRP1, LRRFIP1, MAGED2, MANF, MAP1A, MAP1B, MAP2K1, MAP7D1, MARCKS, MBOAT7, MED15, MFAP1, MME, MOXD1, MPI, MT2A, MTREX, MYL6, MYO18A, MYOF, MZT2A, NAMPT, NAT10, NCAM1, NCDN, NDRG1, NFKB1, NOL7, NOTCH2, NPTN, NQO1, NRP2, NSFL1C, NT5E, OPTN, PACS1, PACSIN2, PAIP2, PAPOLA, PCMT1, PDLIM5, PEF1, PFKP, PFN1, PGM3, PLCB3, PLCG1, PLD3, PLEC, PLEKHA2, PLIN3, PLRG1, PLS3, PNMA1, PPP1R18, PPP1R7, PRPF31, PRRC2B, PSIP1, PSMA5, PTGR1, PTX3, RAB10, RAB18, RAB32, RAD50, RASSF8, RBBP4, RBPMS, RNF181, ROCK2, RPN2, RRAS, RRP9, RSRC2, S100A10, SAFB, SAP30BP, SCAF11, SCARB2, SCD, SDC4, SEC16A, SEC24C, SEC61A1, SEC61B, SERPINB1, SERPINB8, SERPINE1, SERPINE2, SH3GL1, SLC16A3, SLC1A5, SLC2A1, SLC2A3, SLC39A14, SMTN, SNRNP200, SNX2, SPAG7, SRM, SRP68, SSRP1, STAG2, STAM2, STC1, STK10, STT3A, STX7, STXBP1, TAGLN2, TARS1, TBC1D9B, TIMP1, TMED10, TMSB10, TNPO3, TNS1, TOMM34, TPI1, TPM1, TPM3, TPM4, TRADD, TRAPPC5, TRIML2, TRIO, TRIP10, TSNAX, TUBA4A, TUBB, TUBB4B, TUBB6, TXNRD1, UBAP2, USO1, UTP14A, VDAC2, YAP1, YARS1, YWHAZ, ZC3H11A, ZDHHC5, ZFR

Column: 41467_2020_16504_MOESM3_ESM.xlsx-Figure_4a-Gene_2
Genes (215): ACADVL, ACBD3, ADD3, AKR1A1, ALDH18A1, ALDH1A3, ALDOC, AP1G1, AP3S1, APP, ARL1, ARL6IP5, ASPH, ATP2A2, ATXN10, BNIP3, BUD31, BZW2, CA12, CADM1, CALR, CALU, CANX, CAPS, CAV1, CBFB, CCNDBP1, CCS, CD109, CD151, CD44, CD59, CD63, CD82, CDK1, CDKN1B, CIAO2B, CKAP2, CLMP, CNN3, COL1A1, COL1A2, COL5A1, COL6A1, COL6A2, COL6A3, COX4I1, CPOX, CRABP2, CRK, CRTAP, CTNNB1, CTSA, CTSB, CTSD, CUX1, CZIB, DAG1, DCBLD2, DVL2, ECH1, EDIL3, EGLN1, EIF1B, EIF4A2, ELAVL1, EMC4, EMD, ERP44, F3, FAM162A, FBN1, FDFT1, FKBP2, FN1, FNDC3B, FSTL1, GBA1, GEM, GFPT2, GGH, GJA1, GLB1, GLG1, GLS, GNS, GOLM1, GRN, GTF2E1, HADHA, HDAC1, HEXB, HM13, HMGB2, HMGCS1, HMOX1, HSP90B1, HSPA5, HSPD1, HSPE1, HTRA1, HYOU1, IFT25, IGF2R, IL1B, IMMT, IRF2BP2, ITGB1, KDM3A, KPNA2, LAMB1, LAMB2, LAMC1, LGALS3, LOX, LRP1, MAGED1, MAP2K4, MARCKS, MIF, MMP14, MMP2, MOXD1, MPI, NCKAP1, NPC2, NPTN, NRP1, NRP2, OS9, P4HA2, P4HB, PAICS, PAPSS2, PBXIP1, PDCD4, PDIA3, PDIA4, PDIA6, PFN2, PLAU, PLAUR, PLBD2, PLD3, PLOD1, PLOD2, PPIB, PPM1A, PPP1R14B, PRDX4, PRNP, PRRC2A, PSAP, PSD3, PTMS, PTPN11, PTX3, RCN1, REEP5, RILPL1, RPN1, RPN2, RPS27A, S100A10, SCD, SEC22B, SEC23A, SEC61A1, SEMA7A, SERINC3, SERPINB6, SERPINH1, SF1, SLC16A1, SLC25A3, SLC2A1, SLC2A3, SLC38A2, SLC39A14, SLC3A2, SMARCC2, SPAG9, SPARC, SRSF1, SSU72, STC1, STEAP3, STOM, SUCLG2, SYNPO, TBC1D5, TBC1D9B, TGFBI, TGOLN2, TIMP1, TJP2, TK1, TMX1, TNC, TOP2A, TPM1, TPP1, TPX2, TSPAN13, TSPYL1, TUBA1C, TXNDC17, TYMS, UBA2, UBR5, UGGT1, VAMP5, VDAC1, WDR43, ZC3H11A

Column: 41467_2020_16504_MOESM3_ESM.xlsx-Figure_4a-Gene_3
Genes (550): AARS1, ABCF1, ABCF2, ABCF3, ACTR1A, ADAR, ADRM1, AGAP3, AGFG1, AHCY, AHSA1, AIP, AKAP12, AKAP8L, ALCAM, ALYREF, ANKRD17, ANP32A, ANXA7, AP3D1, AP3S1, APEX1, API5, APIP, APOL2, APP, APRT, ARF3, ARFGAP1, ARFGEF1, ARHGAP17, ARHGDIA, ARL1, ARL2, ARL6IP4, ARMC6, ARPC1A, ARPC5L, ATP1A1, ATP2B1, ATP6V0D1, ATP6V1B2, ATP6V1D, ATP6V1E1, ATP6V1F, ATP6V1G1, ATP6V1H, AXL, BAG2, BASP1, BAX, BCAP31, BCLAF1, BICD2, BLVRB, BTF3, BUB3, C11orf58, C12orf43, C19orf53, C1QBP, CA12, CACYBP, CALCOCO2, CAMK2D, CAPN1, CAPZA1, CCDC124, CCDC25, CCT2, CCT3, CCT5, CCT6A, CCT7, CCT8, CD44, CD63, CD99, CDC5L, CDK1, CDV3, CFL2, CHCHD2, CHCHD3, CHMP2B, CHMP7, CHORDC1, CIAO2B, CLTA, CNOT1, CNOT2, COPA, COPE, COPZ1, CORO1C, CPD, CSE1L, CSTB, CSTF1, CTSK, CUL1, CYB5R3, CYCS, CYFIP1, DDA1, DDX1, DDX18, DDX24, DDX39B, DDX5, DEK, DIAPH1, DLD, DNAJA1, DNAJB1, DNAJB11, DNAJC7, DNAJC9, DOHH, DRAP1, DUT, DYNC1H1, EBNA1BP2, EEF1B2, EEF1D, EEF1G, EEF2, EIF2A, EIF2AK2, EIF2S1, EIF2S2, EIF3A, EIF3D, EIF3F, EIF3G, EIF3H, EIF3I, EIF3L, EIF3M, EIF4A1, EIF4E, EIF4G2, EIF6, EMC2, EMC8, ENO2, EPRS1, ERH, ERP29, ERP44, ESD, ESYT1, ETF1, ETFA, EWSR1, EXOC4, EZR, FABP5, FAH, FAM50A, FBL, FCHSD1, FEN1, FH, FIP1L1, FKBP3, FOSL1, FRG1, FTSJ3, FUBP1, FXR1, FYN, G3BP1, GALE, GANAB, GART, GBF1, GDI1, GDI2, GET3, GET4, GIPC1, GLRX3, GMPS, GNG11, GNL2, GOLGA2, GOLIM4, GOLPH3L, GOPC, GPR107, GPS1, GRPEL1, GSPT1, GSTO1, GSTP1, GTF2E2, GTF2F1, H2AZ1, HADHA, HARS1, HAT1, HIF1AN, HK1, HK2, HMGA1, HMGA2, HMGB1, HMGN1, HMGN2, HNRNPD, HNRNPF, HNRNPR, HNRNPUL1, HNRNPUL2, HS1BP3, HSBP1, HSP90AA1, HSP90AB1, HSPA4, HSPA5, HSPA8, HSPA9, HSPE1, HSPH1, HYOU1, HYPK, IARS1, ILF2, IMMT, IMPDH2, IPO5, ITPRID2, KARS1, KIF5B, KPNA2, KPNA4, KPNA6, KYNU, LARP1, LARS1, LCP1, LDHB, LGALS3, LIMA1, LOXL2, LPP, LRRC47, LRRC59, LUC7L2, LUZP1, M6PR, MANF, MAP1A, MAP1B, MAPKAPK3, MAPRE1, MAX, MCM3, MCM7, MDH2, METAP1, MICOS13, MLPH, MMS19, MND1, MPI, MRTO4, MTHFD1, MTREX, MVP, MYO18A, MYO5A, NAA10, NACA, NACC1, NAP1L4, NAPG, NARS1, NAT10, NCAM1, NCAPD2, NCBP2, NHP2, NME1, NOLC1, NOPCHAP1, NPC2, NPM1, NR0B1, NRBF2, NRP2, NT5C2, NTMT1, NUCB1, NUCB2, NUCLEOLIN, NUDC, NUDT2, NUP93, OLA1, OS9, OSBP, PA2G4, PACSIN2, PARK7, PARP1, PCBP1, PCMT1, PCNA, PCYT2, PDAP1, PDCD5, PDCL3, PDLIM2, PEA15, PEBP1, PEG10, PELO, PEPD, PFAS, PFDN2, PFDN6, PGLS, PHB1, PHB2, PHGDH, PIN4, PLAUR, PLBD2, PLRG1, POLE3, POLR2H, PPA1, PPP1R11, PPP1R7, PPP1R8, PPP2R1A, PPP2R2A, PPP4R2, PPP5C, PQBP1, PRDX1, PRDX5, PRIM2, PRKAA1, PRPF6, PSAT1, PSIP1, PSMA1, PSMA4, PSMA5, PSMA7, PSMB3, PSMB5, PSMB6, PSMB7, PSMC1, PSMC2, PSMC3, PSMD12, PSMD3, PSMD4, PSMD6, PSMD9, PSME3, PTPN11, PTRHD1, PUF60, PYGB, RAB1A, RAB2A, RAB32, RAB7A, RALA, RALY, RAN, RANBP1, RANBP2, RANGAP1, RAP1B, RAP1GDS1, RAVER1, RBM22, RBM25, RBM39, RDH11, RECQL, RIC8A, RNF114, RNF20, RNPS1, RPAP3, RPL10A, RPL11, RPL13, RPL13A, RPL14, RPL17, RPL18, RPL19, RPL23, RPL23A, RPL26, RPL27, RPL27A, RPL28, RPL3, RPL30, RPL31, RPL32, RPL35, RPL35A, RPL36, RPL37A, RPL8, RPL9, RPLP0, RPLP2, RPN1, RPS10, RPS11, RPS14, RPS16, RPS18, RPS19, RPS21, RPS23, RPS27A, RPS28, RPS3, RPS4X, RPS5, RPS6, RPS7, RPS8, RPS9, RRM2, RRS1, RSL1D1, RTF2, RTN4, RTRAF, RWDD1, S100A6, SAE1, SCP2, SDC4, SEC16A, SEC24C, SEC61A1, SEH1L, SEL1L, SERPINB1, SF3A3, SH3GLB1, SH3KBP1, SHCBP1, SKP1, SLC25A1, SLC25A5, SLC35B2, SLC39A14, SLC3A2, SLC43A3, SMARCC1, SND1, SNRPB, SNRPD2, SNW1, SPAG7, SPAG9, SPARC, SRI, SRP14, SRP72, SRSF5, SRSF7, ST13, STAM, STAT1, STIP1, STT3A, STUB1, STX8, STXBP1, SUPT16H, SUPT6H, TAGLN2, TALDO1, TARS1, TBC1D23, TBC1D5, TBCA, TCOF1, TFRC, TGOLN2, THRAP3, TIMCC, TIMM8A, TKT, TMED2, TMED9, TNPO1, TP53BP1, TPX2, TRAPPC5, TRIO, TRIP10, TRMT112, TSG101, TSPYL1, TUBA4A, TUBB4B, TUFM, TXNL1, UBAP2L, UBE2C, UBE2I, UBE2K, UBQLN1, UBR4, UBR5, UBXN4, UBXN6, UCHL1, UGP2, UROD, VAC14, VAMP5, VBP1, VDAC2, VDAC3, VLDLR, VPS29, WARS1, WASF2, XPNPEP1, XPO1, XRCC6, YAP1, YARS1, YWHAG, ZC3H15, ZC3HC1, ZFP36L1, ZMAT2, ZNF593, ZRANB2, ZYX
